Source: Rummagene, which extracts columns of genes from supplementary tables. Genes are given as human symbols even where the study used another organism, and not in the table's order.

Genes (7): RPS13, RPS15, RPS16, RPS17, RPS18, RPS19, RPS20
Column: 41598_2020_57976_MOESM5_ESM.csv--Name; 41598_2020_57976_MOESM3_ESM.csv--recorder; 41598_2020_Article_57976.nxml--Recorder; 41598_2020_57976_MOESM4_ESM.csv--recorder
Caption: Supporting Information

Paper: PMC6987162
